Paper: PMC7461988
Gene lists read by software from the paper's tables and supplementary files (Rummagene). Names were converted to human gene symbols, whatever the organism studied; row order is not kept.

Column: Data_Sheet_1.docx-0-Abbr
Caption: and chloramphenicol were selected as the representative agents from different categories of antimicrobial agents (**Supplementary Table S1**)  Click here for additional data file
Genes (6): CLU PPP1R3A FOS TGM2 TNIP1 DAP
